Paper: PMC10024549
Source: Rummagene, which extracts columns of genes from supplementary tables. Genes are given as human symbols even where the study used another organism, and not in the table's order.

Column: jjac119_suppl_supplementary_file.xlsx-a_CDvHC_DMPs-Unnamed_9
Caption: displayed a difference between CD and HC consistent across all studies [Figure 2a and **Supplementary File a**]  Click here for additional data file
Genes (176): AFF3 SLC9A1 TMEM44 CCDC185 TNF ANO10 AGPAT4 BAHCC1 LDB1 XYLT1 ABCA3 MOB3A FGR FGF12 ADCY7 RAB11FIP1 PSMB8 NMUR1 CACNA1C TGIF2 AGL MAP1LC3B2 CHD3 SCIMP LPAR5 EMC1 SLC37A3 PIEZO1 CTBP1 NOTCH1 PCNT FCHO1 SYCE1 CCDC71 SLC2A1 DNMT3A QTRT1 VAV3 VMP1 ZNRF2 KCNAB2 SBNO2 WRAP73 RNF216 SOAT2 NAV2 CDC42BPB CDK6 BIK KIF21B B4GALT5 MGRN1 UGGT1 TSC2 NLRC5 PROM2 OXER1 ANKFY1 MRTFA PLCD1 MYO5C CEACAM6 TRERF1 SOX6 RAC2 GRK2 SLC29A3 LARS2 MPHOSPH9 IL23A AXIN1 AP3S2 ACTMAP VAC14 KRT85 PHOSPHO1 CORO1A CPNE6 BCL3 DUSP16 OR10P1 NBEAL2 NHERF2 PSCA ANO2 HLF GOLGA3 IP6K1 TTC39A COQ8A ABCG1 KIAA1549L PHYKPL PTX4 AK5 TRAF1 HOXA3 MAGEF1 CCDC33 RASSF1 TRIM71 CSGALNACT1 CAP2 ITGB2 MGAT5 RPS6KA2 RMI2 LDLRAD2 DAB2IP CARS2 SLAIN2 SOCS3 TNRC18 BBS9 ATP2A3 PILRA SOCS2 USH1C GSE1 POLDIP3 LIPC LYN SEMA6B TOLLIP NEDD9 LIMK2 TNS3 SLC37A1 PITPNM2 ZNF687 MAML3 NCDN SLC11A1 D2HGDH BTLA INPP5A HOXA9 COL13A1 FRMD4A MYH10 ZNF423 SETD1B KIAA1217 ARHGAP9 CYP3A43 EPHA4 TNRC6B CDHR4 RARB TRIM35 CZIB NXN RCAN2 FKBP5 ELMO1 KCNS3 NCOR2 RCC2 MECOM CD200R1 RARA ZBTB16 KCNQ1 PRAM1 BAIAP2 MARK3 PACS2 TIAM2 ZNF692 CMIP DENND4B IMPDH1 RIN3 TRPS1 CALHM1 ATP2B4

Column: jjac119_suppl_supplementary_file.xlsx-b_CDvHC_DMGs-Differentially_methylated_genes_between_Crohn_s_disease_and_healthy_controls
Caption: displayed a difference between CD and HC consistent across all studies [Figure 2a and **Supplementary File a**]  Click here for additional data file
Genes (288): INPP5A PRF1 ERCC1 CHST11 RPS6KA2 DDR1 OXER1 RCC2 PTF1A CALHM1 ARHGAP9 SBNO2 VAC14 SLC16A11 DNAJB13 PACS2 PCDHA12 MBNL1 PCDHA7 TMEM44 CSNK1D SLC9A1 ZNF595 PTCHD4 ANKRD11 PAX7 SATB1 PCDHA11 CDC42BPB CMYA5 MRTFA ZNRF1 POLDIP3 CMTM2 HAL P4HB SEMA6B FZD8 GRHL3 CHL1 CORO1A CXXC5 MBP ZBTB12 ZNF718 ADCY7 ZNF415 HOXB4 FOXK2 GATAD2A AMBRA1 WNT5B EHD1 PCNT NACC2 PIEZO2 SOCS3 SLC11A1 HSF4 CREBBP SLC43A2 ZNF518B PCDHGA4 PCDHGA9 MNDA FGR NFATC1 LRRC32 RUNX3 PRDM13 LIPC KIF21B TXK NRROS LTB4R HDAC4 CELF2 PCDHGA1 AXIN1 PCDHGB1 CSNK1G2 PIEZO1 PCDHA8 LARP4B FZD10 ZNF232 COL4A4 COL4A3 STK24 BCL3 SYCE1 CXCR5 TSSK3 HLA-DPA1 MAP3K6 FLYWCH1 DHCR24 CDK6 AGL AGPAT4 NKG7 FGF12 CD247 ZBTB16 DIABLO LPAR5 MAML3 FAM107B PSMA1 TBX20 NOSIP PSMB7 PDE3B POLE WRAP73 CMIP SP8 ARRB1 CTSG KCNAB2 SEZ6 JARID2 NTHL1 MTSS2 FREM3 RORC ADM5 ARHGAP23 NR2E1 ZBTB22 PRPH WNK4 TFDP1 ITPKB MGAT5 RGS12 XYLT1 M1AP SETD1B LTBP3 IL23A ZNF577 IRS2 SOCS2 MAEA TM4SF1 MPO PNPO PCGF3 RAB11FIP1 SMARCD3 ABCG1 COL13A1 CCL1 HOXA9 ACTC1 MAP1LC3B2 ABI3 TNFRSF25 ZDHHC14 COL23A1 RCAN2 ANKFY1 RPTOR BTLA LDLR FOXK1 MGRN1 MATN3 PCDHGB3 SEPTIN9 BIN2 LTB SOX21 DYNLT4 TCP11 BIK NDUFV1 SOX11 KCNK12 TP63 FOXC1 C10orf95 GALNT17 CREB3L3 RASA3 RIN2 PIK3CD G0S2 NLRC5 TOP1MT SYNPO OR10P1 TSC2 SF1 LCK ALDH1A3 FKBP5 NNAT CILP2 TNRC18 ITGB2 RNF207 B3GALNT1 VMP1 CARS2 GSE1 NFE2 NAV2 AZU1 CHI3L2 BTBD19 TOLLIP BLCAP DAXX GPR88 BAHCC1 INSYN2A ARID3A LRPAP1 NCR1 GRK2 RARA HOXB2 MAD1L1 HLA-C LYN NOTCH1 SOAT2 CFAP44 TRIM71 ZFPM1 GAPDH PTPRM CBFA2T3 PDCD1 MYO1C CLCN1 PDE7A TBX18 TMC8 TSPAN14 ACP5 GOLGA3 TMEM171 TOX2 SCIMP DOCK1 NMUR1 NKX6-2 PCDHA10 COQ8A RINL ZEB2 EPS8L3 CD47 NRXN2 ZMYND10 DNMT3A TNF CSGALNACT1 BARX2 RAB34 MAST3 PTX4 ZDHHC1 WIPI2 HOXD1 PRAM1 NKAPL RIN3 NCOR2 TRAF1 RNF216 FAM216B SORL1 CHSY1 ETS1 SPTBN1 IFITM1 LRRC75A INPP5D MYO5C SHANK1 EPHX3 SLPI MPHOSPH9 ABCA3

Column: jjac119_suppl_supplementary_file.xlsx-c_UCvHC_DMPs-Unnamed_9
Caption: displayed a difference between CD and HC consistent across all studies [Figure 2a and **Supplementary File a**]  Click here for additional data file
Genes (71): PHOSPHO1 EMC1 RFTN1 CFAP61 TTC39A PHF21A CARS2 CHD3 POLDIP3 CALHM1 BCL3 SLC38A10 KIAA1549L SEC14L1 CPVL CYP3A43 WRAP73 LRRK1 PRPF39 MYO1E PRKAR2A FGF12 S100A7A KIF21B LRRC47 CPNE2 STK39 LAPTM4A MTHFD1L APOBR FCHO1 GPRIN3 PLBD1 BBS9 ICA1 LRRN4 RGS12 NOP58 CDO1 LPCAT1 RPS6KA2 NUP37 ITGB2 CAP2 LDB1 ODAD1 SUB1 FKBP5 TNFSF10 TRAM2 BAIAP2 ZEB2 SBNO2 FRMD4A FOXK2 GLIS1 ABCG1 CSGALNACT1 SLC29A3 SMG7 AP2A2 NEDD9 VMP1 AUTS2 AGL LOXL2 MAST4 BAHCC1 ANO10 KCNAB2 WDR64

Column: jjac119_suppl_supplementary_file.xlsx-d_UCvHC_DMGs-Differentially_methylated_genes_between_Ulcerative_colitis_and_healthy_controls
Caption: displayed a difference between CD and HC consistent across all studies [Figure 2a and **Supplementary File a**]  Click here for additional data file
Genes (38): SULT1C4 MGRN1 COQ8A TXK ZBTB16 ZNF454 SIK3 BCL3 NEFM GPR31 VMP1 ZEB2 BLCAP KIAA1549L CRNKL1 PRAM1 TNRC6C FKBP5 CPNE2 MNDA ITGB2 TNFSF10 FOXK2 CALHM1 VAC14 S100A7A STON1-GTF2A1L WRAP73 ETS1 CFAP61 CCDC154 KIAA0513 RPS6KA2 NNAT SOCS3 ADTRP MZB1 NMUR1

Column: jjac119_suppl_supplementary_file.xlsx-f_IBDvHC_DMPs-Unnamed_9
Caption: displayed a difference between CD and HC consistent across all studies [Figure 2a and **Supplementary File a**]  Click here for additional data file
Genes (143): MGRN1 PHACTR1 HYAL2 ALS2CL MED12L NUP37 MYO1E RAP1GAP2 PHOSPHO1 NAV2 RASAL2 RBM19 ZEB2 TNFSF10 ANO2 CSGALNACT1 KRT85 EML2 ALK GLIS1 MTHFD1L LRRN4 BABAM2 FCHO1 CYP3A43 BAIAP2 HOXA3 ZNF687 TRAM2 EMC1 SUB1 SETD1B NXN SLC11A1 TRIM35 LDB1 CPNE6 DNMT3A MYO18A RNF216 MED24 VTN LRRK1 TRIM71 ICA1 NEDD9 FBLN5 PHF21A CAP2 CDC42BPB HK2 NOP58 RGS12 LYN FKBP7 AUTS2 CARS2 GOLGA3 RAB37 RAD51B CPNE2 ELMO1 FOXK2 ZNRF1 LAPTM4A POLDIP3 CAMP MARK3 KCNAB2 ABCG1 MYO5C CFAP61 KIF21B AIM2 TNS1 ANO10 NTHL1 GPRIN3 AK5 COQ8A ITGB2 PRKAR1B ART4 S100A7A APOBR PLEK2 RARA MAP1LC3B2 AP2A2 USH1C TSC2 SSH1 AP3S2 A2ML1 CCDC6 NMUR1 RPTOR ZBTB16 RAB7A KIAA1217 SOCS3 CPVL FGF12 SCARB1 NHEJ1 ANKFY1 BAHCC1 XYLT1 INPP5A TACC1 BBS9 LOXL2 AGL TTC39A TOR1AIP2 TOLLIP ABCA3 PRKAR2A ODAD1 MNDA KIAA1549L CARS1 ATXN2 BCL3 SLC38A10 SLC29A3 JARID2 XXYLT1 CHD3 SLC9A1 WRAP73 VMP1 HDC PTX4 FKBP5 SLC39A12 PRPF39 ADAR PIEZO1 ZNRF2 FRMD4A CALHM1 KLF11

Column: jjac119_suppl_supplementary_file.xlsx-g_IBDvHC_DMGs-Differentially_methylated_genes_between_IBD_and_healthy_controls
Caption: displayed a difference between CD and HC consistent across all studies [Figure 2a and **Supplementary File a**]  Click here for additional data file
Genes (426): HTR1B FBXO39 NOL4 TRIM15 ANO2 HOXC13 CIDEA CFAP61 OPRK1 TRHDE MTSS2 GPC6 AADAT MAP3K6 AUTS2 HOXD3 EPHA5 SOX1 EHD1 PCDHAC2 CBLN4 TRIOBP HMX2 NID1 NDUFV1 XXYLT1 GRHL2 TRAM1L1 NCAM2 ZEB2 PHACTR1 GBX2 ZNF814 RSPH6A DRD5 B3GALNT1 TOP1MT SLC35F1 ADAM32 FOXK2 HOXA9 UNC5D DNAH9 MEGF10 DIABLO HMGCLL1 ACTN1 P2RY14 SALL1 MT1M GATA4 WRAP73 FGF12 NRXN2 DNAJC6 EGLN3 HLA-DPA1 S100A7A TJP1 EN1 INSYN2A CHODL CALCB MEOX2 RFX6 ISM1 TBX5 TM4SF19 NKX2-8 COL13A1 NETO1 ZSCAN1 PCDH10 MCCC1 ZNF606 CDH8 PGLYRP2 TGFBI SPHKAP MAST3 C19orf33 DSC2 ETS1 SLC39A12 PDE3A GRK2 COL12A1 ESRP2 GRM1 ALDH1A3 ALS2CL PCDHGA6 PCDHA6 NRROS ZIC4 SPAG6 ZSCAN18 VSTM2A RUFY4 SLC30A10 LRRC3B PLXDC2 CRNKL1 RAB38 BAHCC1 NKX6-1 MGRN1 KHDRBS2 MTMR7 AIM2 LRATD1 RANBP17 POU3F3 KIAA1217 ZNF229 LHX5 SBNO2 DNMT3A SIX6 BARHL2 DPP6 ACTA1 IRX2 FOXI2 IL12B RXFP3 CFAP100 ABCG1 NKX2-1 NMUR1 NRIP2 SLIT2 CAMP FLRT2 PTPRM TMEM108 LRPAP1 MYH6 LPCAT1 SIM1 TP73 ZYG11A DOCK1 TBX20 RGS7BP MED12L PCDHAC1 NAT8 LEPR TBX18 EN2 AQP3 ROR1 HSF4 AGBL4 EPHA7 ZNF577 IFITM1 MAGI2 PBX1 GRIA2 JARID2 TFAP2A ZIC1 NWD2 PILRA MTARC2 LRIG3 GSX1 TMEM144 TRAF3IP2 CTNNA2 MPHOSPH9 PDZRN3 CNKSR3 MYO1C SHISA6 SOX17 ZBTB16 PLTP ZNF492 ITGB2 EDN3 KCTD8 SLC18A3 ZNF667 CALHM1 HORMAD2 TMOD1 TENM4 SIM2 PCSK2 M1AP ZNF69 SNAP91 MARCHF11 HOXD11 FKBP5 HOXD1 LRRC4C DIO3 SLC7A14 SULT1C4 STAG3 PCDHGA4 SOBP ZNF35 KIF21B MYO1E MAP1LC3B2 ZNF875 CNTNAP1 RSPO2 SLC16A11 ZNF844 GSE1 ZFPM2 CDH2 SLC6A11 ZNF354C TRIM71 PAX7 PTF1A NTHL1 ALX4 LVRN CTNND2 GPR31 FOXG1 MDGA2 SP8 TBX15 ADTRP USH1C GRIK5 FAN1 PCDHA8 PIEZO2 ILDR2 SLC11A1 NCOR2 PCDHA4 CECR2 PITX2 GFRA1 INSC RNF207 GCM2 PCDHA12 MGAT5 GULP1 IL23A TNXB GDNF UCP1 ADAM12 NXPH1 RAB32 TM4SF1 DIAPH1 B3GNT7 FOXA1 ISL1 TOLLIP SLC12A5 CYP2S1 GRM7 NLGN1 MAML3 PCDHA7 PCSK5 RCC2 CNTNAP5 TPPP3 TMEM171 CDH7 SLITRK3 NKX6-2 RBP4 MUC4 PRRT1 SSTR1 PAX6 TWIST1 ZNF154 GALNTL6 SEZ6 PCDHA10 ESRRG AGL PTX4 PAX9 EYA4 PCDHGB1 LOXL2 CLMP KIAA0513 KIF12 NEFM MACROD2 GLRB GABRA5 IRX5 GALNT13 CACNA2D1 CPNE2 P4HB DBX1 WNT2 OSR2 SFRP2 VSTM4 PCDHGA5 PRDM13 CLSTN1 NNAT SUOX CLEC9A SOX11 THRB HTR4 SLC25A21 RPS6KA2 PHYHIPL TRIL DDR1 ST6GAL2 ZIC5 GPC2 TSPYL5 ASIC2 GABRA2 IRX1 ZNF665 KCNA4 LTK ISL2 DMRTA2 RBP1 NAV2 EPHX3 DAB1 HOXD12 RARA C10orf53 LRRTM1 PCDHGA1 MNDA LRMDA COQ8A NGF GABRG3 GALNT17 ERC2 PCDHA1 TNFSF10 ADRA1D TCF15 MTNR1A PENK PRAM1 ALX3 DAAM2 TMEM229A PYGO1 CA7 BBS9 RGS22 POU2F3 GPR149 ERBB4 ZNF718 SLC7A2 ZNF433 CNTN1 PCDH17 GSC ZFP28 HTR1E TSSK3 LDLRAD2 ZNF471 VWC2 G0S2 TTN GPR162 ELAVL4 ZNF454 FRMD4A TLX3 BCL3 ZNF418 RETREG1 PAX3 KDR TRAM2 SOX21 GPR158 ZBTB12 COMP UNC5C ADM5 TNRC6C PIM3 PREX2 NOVA1 PTCHD4 ARRB1 ADAMTS8 WNT5A MSX2 ARRDC4 PCDHA11 ZIK1 HCN1 CLXN VAX1 NR2E1 FEZF2 PCDH7 SOCS3 PITX1 FGFR2 KRT7 CHL1 ZNF835

Column: jjac119_suppl_supplementary_tables.docx-1-Associated_gene
Caption: after which 15 studies were included for full text systematic review [Figure 1 and **Supplementary Table 1**]  Click here for additional data file
Genes (16): CSGALNACT1 TRAF1 LYN RMI2 KCNAB2 FKBP5 CARS2 TOLLIP BAHCC1 NLRC5 NCDN TRIM71 CDC42BPB BCL3 BBS9 MYO5C

Column: jjac119_suppl_supplementary_tables.docx-2-Gene
Caption: after which 15 studies were included for full text systematic review [Figure 1 and **Supplementary Table 1**]  Click here for additional data file
Genes (19): FKBP5 BAHCC1 RCC2 MGRN1 GSE1 TOLLIP IL23A NCOR2 HLA-DPA1 ZBTB16 SOCS3 MAD1L1 ITGB2 CDC42BPB MGAT5 CBFA2T3 DNMT3A PRAM1 RASA3

Column: jjac119_suppl_supplementary_tables.docx-3-Associated_gene
Caption: after which 15 studies were included for full text systematic review [Figure 1 and **Supplementary Table 1**]  Click here for additional data file
Genes (15): GPRIN3 SLC29A3 ABCG1 ODAD1 CPVL RPS6KA2 FOXK2 VMP1 FKBP5 CALHM1 BBS9 ZEB2 SBNO2 ICA1 FRMD4A

Column: jjac119_suppl_supplementary_tables.docx-4-Gene
Caption: after which 15 studies were included for full text systematic review [Figure 1 and **Supplementary Table 1**]  Click here for additional data file
Genes (17): CRNKL1 ITGB2 PRAM1 MZB1 CFAP61 FOXK2 KIAA0513 TNRC6C BLCAP RPS6KA2 KIAA1549L MNDA BCL3 FKBP5 VMP1 NEFM CALHM1

Column: jjac119_suppl_supplementary_tables.docx-5-Gene
Caption: after which 15 studies were included for full text systematic review [Figure 1 and **Supplementary Table 1**]  Click here for additional data file
Genes (16): NLRC5 SIX6 RAB38 ZNF875 TSPYL5 PHF21B RNF207 IFITM1 SIM1 SCGB3A1 HSF4 C22orf15 GPR88 SFRP2 HES5 CMTM2

Column: jjac119_suppl_supplementary_tables.docx-6-Associated_gene
Caption: after which 15 studies were included for full text systematic review [Figure 1 and **Supplementary Table 1**]  Click here for additional data file
Genes (14): KCNAB2 BBS9 ICA1 VMP1 SBNO2 BCL3 WRAP73 AGL FKBP5 RPS6KA2 PHOSPHO1 TRAM2 CALHM1 BAHCC1

Column: jjac119_suppl_supplementary_tables.docx-7-Gene
Caption: after which 15 studies were included for full text systematic review [Figure 1 and **Supplementary Table 1**]  Click here for additional data file
Genes (17): FBXO39 IFITM1 EPHA5 FOXG1 ZIC4 NR2E1 NEFM VMP1 RPS6KA2 WRAP73 NKX6-2 EYA4 DOCK1 ZBTB16 SOCS3 BAHCC1 ZNF454
